Paper: PMC11526513
Gene lists read by software from the paper's tables and supplementary files (Rummagene). Names were converted to human gene symbols, whatever the organism studied; row order is not kept.

Column: 12967_2024_5723_MOESM1_ESM.docx-0-Gene_name; 12967_2024_5723_MOESM1_ESM.docx-1-1
Genes (15): APEX1 ARG1 BTC CASP8 CDKN2D CES3 HAGH HDGF PFKFB2 PPME1 PRDX6 RP2 SRC STAT5B USO1
